Paper: PMC12120754
Gene lists read by software from the paper's tables and supplementary files (Rummagene). Names were converted to human gene symbols, whatever the organism studied; row order is not kept.

Column: ADVS-12-2415196-s002.pdf-2-T2
Genes (6): CD2, SLC25A5, CD6, ANKRD11, CD1A, CD4

Column: ADVS-12-2415196-s002.pdf-3-MMP11
Genes (9): SPARC, CCL5, MX1, TNFAIP3, IFI44L, STAT1, IFIT3, TPM1, CXCL10

Column: ADVS-12-2415196-s002.pdf-14-CXCL8
Genes (5): PF4, CCL2, CCL20, CCL4, CXCL2

Column: ADVS-12-2415196-s004.xlsx-DEG_between_NF_and_nCAF-gene
Genes (985): CNP, ANGPTL1, GABARAPL1, SUN1, LXN, CTNNB1, ARL6IP5, CPQ, FOXO3, SHISA5, CPB1, PLPP3, UGDH, RPL15, PNLIP, C1S, CHCHD2, COL5A2, HDLBP, CAPN2, UBE2Q2, COX5B, IGF2, TPGS2, LTBP3, IFITM3, TENT5A, PLK3, IFRD1, DCLK1, RHOBTB3, CD55, EGR3, FOXP1, COL14A1, SLC38A2, MRPL20, CDC42, TNFAIP6, ZFP36, SERPINE1, CNPY4, SDC2, PLIN3, CCND2, ACTG1, NNMT, COX16, ROMO1, CNRIP1, SCRG1, COL6A1, NDUFS4, SECISBP2L, HAS2, LAMP2, CLIC2, ANGPTL4, RPL37A, PRRX1, GADD45GIP1, TMEM43, TNFAIP2, PNRC1, FSTL1, NOP53, ZBTB20, DESI2, IFT43, CLEC2B, PAFAH1B1, ATP1B1, EDNRB, SEC61A1, TMEM165, ITM2A, LYZ, UBL3, CYB5R3, JCHAIN, PFDN5, STAT2, NCALD, WBP1L, AMBP, CAPN1, FAP, IL32, RPS28, HERPUD1, ARHGAP1, EIF3K, ELOVL5, ZFR, SKAP2, PABPC1, CDH11, PPP1R14B, CBX6, S100A13, MAP1B, ISYNA1, ARL8B, RPS21, HLA-A, PLVAP, PHLDA3, RHOT2, HM13, NABP1, SOD1, IWS1, HINT1, PTS, RPS12, ITGAE, NAA38, TFPI, KRT19, BAZ2B, RNF19A, CALHM2, MEST, H1-10, RPL22, STK25, LAMA2, RPL11, MVP, PKM, PIGP, HDAC5, ESD, BGN, UQCRB, RGCC, NDRG2, DDX18, BTF3, TRIM47, PRRC2C, CCNL2, ST3GAL4, RUNX1, RPL23, ACSL4, INTS6, GMNN, LEPR, RPS16, HEXA, UQCRQ, RIN2, IRS2, LTBP1, RPL18, UBA52, IDH3G, SCAMP2, TMEM106B, EEF1D, GSTO1, KRT8, NAMPT, VASN, BHLHE40, TYMP, IFITM2, MT2A, CAPZA1, WSB1, ICAM1, PLAUR, CD74, SUMO3, ARLN, CTRB2, CRLS1, ENY2, AGTRAP, SIK1, TMEM115, CALM2, RPS6KA3, MACF1, ABCA6, HEXIM1, SPINK1, BASP1, CEP170, SYNPO2, MRPL47, PARK7, ANXA4, PRDX6, SOCS3, MFAP4, UGP2, ZEB2, CPE, IRF2BPL, ARMCX3, PLA2G1B, JMJD1C, GNB2, RPL10A, EGR1, FMO3, LGALS1, PHACTR2, LOXL1, PTGFRN, PTPRS, OLFML3, NPDC1, GLT8D1, RPL6, RPLP2, RPL41, PLBD1, RPL23A, BICC1, CHMP1B, MATN2, MAP1A, COL8A1, SRI, UBE2L6, TPM2, TIA1, CREBRF, TMEM256, TUBB, AIMP1, CDC42SE1, MAN1B1, CLIC4, CD164, VGLL4, CD9, PRSS1, OAF, IFI16, TNRC6B, CD68, LDHA, EIF2S2, ATP5PO, BRK1, OLFML2B, RECQL, TMED1, VCAN, APMAP, RBIS, FBLN5, CDK5RAP3, DERL1, GPNMB, THUMPD1, PHF11, FBLN2, PCDH9, DUSP1, OMD, EFHC1, PLOD2, NINJ1, FCER1G, RPL35, TMOD3, DDT, COX7A2, PPIC, ILF3, LAMB1, LGALS3BP, OS9, PIM1, U2AF1, KLF4, VCP, NFIB, ETS2, CCNC, RPL12, BEST1, RPL8, PLAAT3, CHLSN, FN1, C12orf57, TNFSF13B, INSIG1, STAU1, DPT, CEL, CAST, REL, PLXDC2, CAMTA1, ALKBH5, CLK1, PRDX5, RPL7, SGCE, FOSL2, FABP5, FAU, RPS23, MOXD1, FMO2, S100A11, NEU1, ESF1, RPL13A, PDLIM3, TCP1, DAB2, HLA-DPA1, SOD2, NDUFB4, GPX8, SPTAN1, TRIR, COL6A3, CD99, MAP1LC3A, MDM4, VSIR, SPTSSA, JKAMP, ALDH1A1, ATP1B3, RPS7, RPL34, GPRC5A, PPP1R15A, CTSB, RNPEP, FILIP1L, EMC10, RPS27L, COX8A, ZFP36L2, C6orf89, ATP5F1D, GEM, SUMO2, ANKRD10, COL5A1, H3-3B, ID3, C19orf53, FLOT1, GSTM3, SCN7A, PPP1R10, HSPB6, PRMT2, OST4, RPS27A, ZEB1, TMSB4X, PCMTD1, PDGFRA, HBP1, RAB31, TAF9, CHD1, SF3A2, ASPN, GAS7, MMP7, MYL6, GP2, DHRS3, MYL12B, P4HB, PSME3IP1, DYNLL1, RPL5, AEBP1, CPA1, PLAGL1, LIFR, PDIA4, SLC25A39, OSMR, UPF2, MED8, RPL18A, GAMT, ABL1, ZBTB16, CEBPD, PTN, NR4A1, MIDEAS, CREB3L1, PLAU, ATP6V1G1, INSIG2, NRP1, PI4KB, CFTR, SPSB1, PTGDS, CITED2, COPZ2, HNMT, CREB1, SDF2, POGLUT3, ARL2BP, ZFP36L1, S100A9, RNF24, GOLM2, JUN, NDUFA1, ANK2, RPS3, RPS5, CALU, TCEAL4, FGL2, ZNF638, FHL2, RPL19, BCL3, PTK7, FAM162A, KLF2, GGPS1, HTRA1, RPL28, INS, RPS25, FOSB, SLC40A1, BRD2, TMEM109, C16orf89, CHPF, ZNF83, RPL7A, NDUFB9, RNF213, RPS18, SOD3, AP3D1, MYL9, RRBP1, FAM133B, PDGFRL, SH3GL1, WBP2, IER3, SRP14, GAA, TSPAN4, HLA-DRB1, CCNG2, PLSCR4, CXCL2, GADD45B, TIMM8B, NDUFA3, CTHRC1, AP2A1, RBPMS, BTG2, LSM3, SPARCL1, ARF4, ATP5MC2, NPEPPS, KDM6B, FKBP11, CAMK2D, GNG11, CLU, ACAT1, SH3BGRL3, TAGLN2, UQCR10, CELA3A, VCAM1, SNED1, TPST1, RAMP1, SNAP23, ECM1, RPS13, LAPTM4B, MAP3K20, RPL29, FUS, GFPT2, CCPG1, TMA7, RPL30, CCN5, MT1X, AKAP12, CSRP1, TAGLN, ADH1B, MPHOSPH10, HSPA1B, NENF, DST, NUCB1, SDCBP, H6PD, NDUFB1, NGFR, RNF13, RPL31, SLC4A4, PSMA3, CRELD2, VEGFA, GJA1, SELENBP1, PEF1, NDUFA12, C5orf15, JUNB, STEAP4, GBP2, COL6A2, DEFB1, AMY2A, SEC62, RPL26, MAP3K2, DSE, HSPB1, CWF19L2, ARPC1B, RPL38, B4GALT1, CSNK1D, LDAF1, FXYD2, CYP27A1, RPL37, SPRY2, REV3L, PPP3CB, PHYKPL, ATP5MJ, HLA-DRA, ABCA1, OPTN, HLA-B, COX6B1, STX4, RPS17, ISLR, RPS15A, PLEKHA4, C1R, PLA2G2A, CPA2, RAMP2, TSC22D3, CFI, SPARC, PROCR, CTSK, ADAM33, HES1, RPL24, MT-ND5, ADAM9, PTTG1IP, FOS, CREM, RBM26, ATP5MF, GNAI3, RTN4, SEC23A, CTSO, TTC17, COX6C, C7, RPL27, PTX3, IRF7, MGAT1, KMT2C, MUC6, PDLIM1, PNLIPRP1, KTN1, CTSD, GNAI2, MATR3, ELK3, PDLIM7, DNAJA1, LMO4, PRAF2, NSD3, RPS19, SNRPB2, PSMB5, TPM1, ATF3, GDI1, ANTXR1, MYLK, RSL24D1, MMP14, ZNF704, MXRA8, ABL2, SERPINH1, STEAP2, CERCAM, TMT1A, CCDC80, USF2, SERPING1, RPS14, BCLAF1, KDM5B, CCNL1, MFAP2, MAFF, ATP5MG, HOPX, IRF1, TMEM134, NOLC1, TNFSF10, DUSP23, COLEC11, RPS24, YBX3, SEC24D, SUB1, PLEC, SF3B6, TOMM7, TLNRD1, ZNF280D, SKP1, NAP1L1, JADE1, KCNMB1, LIPA, STEAP1, COX4I1, TIMP3, PLAC9, RPL14, PDPN, GOLGA2, RPL10, PGM1, PFKL, USP53, SCTR, RUNX1T1, LAMA4, URM1, MAGED1, PPP2R2A, RPL21, SAMHD1, GLG1, SERPINF1, PRDX1, TRIB1, TNIP2, IGFBP5, NEXN, AHR, IL13RA1, SLIT3, VEZF1, EIF4A3, RBMS1, XBP1, PCGF2, SFRP4, HTRA2, TPPP3, SLC25A3, RND3, EFEMP2, TIMP1, CELA2A, RCAN1, RPS6, RPL36A, DPYSL3, ADIRF, MCL1, PRSS23, LY96, GLUL, APOL1, UGCG, NUDT22, SKIL, HAS1, NUBP2, SLC2A3, MICOS10, TPT1, TNXB, EDF1, ISCU, ANGPTL2, IFNGR2, RPS10, COL4A1, RPL35A, RPS11, MKRN1, RTN3, CYGB, SGK1, LRP10, PABPC4, GSTP1, CLDN10, TGM2, RPS29, MT-ND2, IER2, MMP2, GALNT16, BACE2, VEGFB, ZC3HAV1, CHP1, PLAT, SH3BP5, NACA, MAFB, RPS15, PCMTD2, BSG, COXFA4, FBLN1, VAMP5, CFH, CCND1, RARRES1, F10, ATP5F1E, SPON2, IFITM1, FAM89B, TGFB3, LAMB2, MT-ND4L, NRBF2, FRZB, SHC1, TMED9, MIDN, TCF21, NFKBIZ, SERPINB1, CALD1, GRN, RPL9, MYL12A, PEBP1, SLC25A37, ATP5IF1, EPHX1, RPS9, BTG1, SPSB3, SERTAD1, PTBP1, EEA1, MTUS1, JAM3, RPSA2, TAPBP, COL3A1, SNX9, NBL1, SLIRP, CIMAP1B, ATP1A1, KRTCAP2, NFE2L2, RPS4X, STX7, SRSF7, NDUFB7, CDKN1A, CD276, HTRA3, SAR1A, CANX, GAS6, LRPAP1, FGF7, SMARCC2, RBM39, GCSH, SLC20A1, ITGBL1, KLF3, TMEM176A, RPL17, KLF10, OGFRL1, ELN, FAM114A1, NEGR1, CTDSP1, CHRDL1, COPG1, PDK4, PTGIS, TRPC4AP, FKBP10, MMP23B, AATF, H3-3A, GGT5, CIRBP, COL1A2, NECTIN2, IGFBP7, PSMB1, TBCA, CSAD, HNRNPA0, BMERB1, NR4A2, EIF5B, SEMA3C, ATP5MK, UQCRFS1, FYN, FKBP9, PALLD, GNG12, SOX4, FXYD6, ID2, CNPY3, CSRNP1, MFAP5, TMEM248, THY1, RPL39, CLTA, GATM, SPCS1, PDS5B, PIGT, SNU13, PODN, SUCLG2, DNAJB4, RPL27A, ITFG1, THBS2, CLDN11, RORA, MEDAG, LMCD1, COL16A1, TOB1, APH1A, FTL, CLPS, KRT18, ACIN1, HNRNPA1, LITAF, HNRNPH1, USP36, CTSS, AKAP13, GLUD1, MAZ, ALDH1A3, SEC31A, NDUFS5, SNX5, S100A10, PRR13, ERH, TACC1, NPM1, CHPT1, NDUFA11, AOPEP, ATP5PF, DNAJB11, RPL36, RALGDS, AXL, C3, NDUFA13, COL1A1, PTMS, SLC39A1, LGMN, CAV1, STK3, TMEM50A, NR1H2, SQSTM1, TUBB2A, CELA3B, RPS8, MCUB, C12orf75, POLE4, ARPC2, CTSA, COX7C, PHLDA1, PTEN, SMIM26, ATP5ME, TMF1, UBE2J1, SLC35A1, TAP1, RHOB, UAP1, UBL5, ARAP1, HLA-E, DDAH1, GABARAP, MT1E, FBN1, DDX3X, CYP1B1, FXYD5, CD320, ZNF331, NAA20, ZCCHC24, RAP1B, PSAP, EPN1, COPS9, LBH, RPL36AL, RPS27, LAMTOR5, ATP5MC3, CCN1, RPS20, SPRY1, CSNK2B, BIN1, GET3, TCF4, FKBP5, PNRC2, DAP, RPL32, CMTM6, ELOB, POLR2L, COX7A1, SMOC2, HIF1A, DNASE2, PLPP1, CCNY, JMJD6, GUSB, GULP1

Column: ADVS-12-2415196-s004.xlsx-monocle_gene-gene
Genes (1464): RFLNA, ABCA9, FABP5, SEPTIN2, S100A10, THSD4, WT1, CEL, PNLIP, WNT2B, ACTG2, FBLN1, KIF2C, GJB2, ITGA10, F10, EPHX1, TNFRSF4, ANLN, ANGPTL2, LRRC15, XG, ERMN, IER3, PENK, NET1, GRP, NPTX2, PLPP1, GATM, PTGIS, OMG, HHIP, LHFPL6, AADAT, MYDGF, NRP2, UGCG, ANK2, S100P, PLAT, IL33, TCEAL7, LGALS4, COL15A1, INTS3, GJA1, PLAC9, BMERB1, ADM, CDKL1, DHFR2, TNFSF10, CFAP36, TREM1, OGT, NRDC, CA12, ECPAS, SPRY2, SLC2A6, RIPOR3, ZNF518A, SPON2, TPX2, SCG2, C1S, PTK2B, FTL, PHIP, CTHRC1, RORA, MMP14, COL1A2, MFAP3L, GPATCH1, CRABP2, SULF2, FST, ZNF483, CDH19, SCD, MT1F, ITGA8, RGS4, ACKR1, IGF1, SLC3A1, SH2D2A, PRSS23, CPXM1, TNS2, FAM167B, FAAP20, PDGFC, FOSL1, SRGAP2C, POPDC3, CPXM2, TMBIM4, ABL2, BAG3, DEPP1, SERTAD1, FIBIN, NOVA1, IFRD1, BTG2, RNASE1, H2BC11, PTPRS, MELK, PALLD, PLAGL1, SOD3, MCOLN3, ALDH1A1, MKI67, SLC20A1, ATP5F1A, PTX3, SPC25, LPIN3, COL16A1, LOXL1, SEC22B, SPRY1, DST, CFAP44, EMP1, SLC38A4, ADAMTS6, PNLIPRP1, TPST2, RAB27B, SMIM3, ADAMTS8, FRZB, VEGFD, MEOX2, DRG1, CTRC, RAB3B, CLPS, PPP1R14B, TWIST1, DMAC1, ADCY3, KCNK17, NPY1R, SYNE1, HNRNPH1, ZNF264, CTRL, RAMP2, CD79A, DUSP4, WFDC3, AURKB, RANBP2, PDE10A, TSPAN1, AMY2A, LYZ, CRIP1, SLC19A2, SKIL, PER2, CENPX, RGCC, DAPK1, PAXX, TXNIP, VASN, VCAM1, SFRP5, CNTFR, KBTBD7, COMMD2, CCBE1, CD14, BNIP3, CPA1, ADH1B, TMEM120A, FGD5, COL8A2, METTL26, ZBTB16, GLUL, CELA3A, ART4, MYLK, MYH11, ITGA2, TCIM, GPC1, KAZALD1, RSAD2, NABP1, CHEK1, SH3BGRL3, RPS17, SEMA6A, HAND2, RGS16, TPM2, ALKAL1, ZFYVE9, AGT, IFITM1, TNS3, CHI3L1, ELL2, PID1, FOS, BCAT1, ARG2, DLK1, NMB, NDNF, PLD5, SELENOT, F2R, LAMB1, SMIM26, PDPN, NUF2, COL1A1, GIMAP7, IER5, DPEP1, NBDY, FILIP1L, SELENOP, ITGB5, DAPK2, CENPA, TNFAIP2, CA2, TRAPPC5, MT1A, HIP1, LEPR, CHN1, BHLHE41, PPP1R14A, HDAC9, MLLT6, CLDN1, COL18A1, ATP6V0C, ZFAND5, PPY, ZNF331, IL13RA2, CDH11, PRELP, PHLDA1, H1-0, LTBP2, EZH1, NFASC, TUBB2B, ENAH, IBSP, CLSTN3, HIKESHI, KCNMB1, H2AC6, MICAL2, CCNA2, SLC2A3, PLAC8, WNT11, SARNP, SBSPON, BCL6, ARPC1B, PODN, PDIA2, COL5A2, AMOTL2, COLEC11, TMEM100, GAS6, ARRDC3, APOD, TNFSF4, AGPAT3, UBE2V1, NPR2, ANKRD37, MMP24OS, AQP1, SLC8A1, GRIA3, SPARCL1, GTSE1, RYR2, STAT1, ARRB2, OAF, KRT14, LDLR, CCL20, KLF6, INAFM1, HK2, JADE1, TUBA1C, CENPU, COL11A1, MATN2, APOE, LZTS1, RTF2, PRSS1, H2BC5, ADAMTS5, NUSAP1, NGF, PLAUR, TMEM119, WNT4, CEP350, SULF1, PGK1, NGFR, CXCL12, TOB1, GABBR1, NFRKB, NAV1, KIRREL1, SHOX2, MMP3, RDH10, EGR2, AHNAK, PRUNE2, HILPDA, NOL12, COQ10B, PHGDH, MAF, MEGF10, CENPE, APOLD1, WFDC2, CIMAP3, FGD4, EMID1, INS, LYPD2, FOXQ1, PDGFRA, SHISA2, ZNF704, GPT2, LGALS1, LRRN3, GLA, DKK3, VMO1, CZIB, H2BC21, DLX5, NPR3, SH3PXD2A, PIM1, KPNA2, TGFB1, TUBA1A, PLOD2, RGS5, ID3, LPL, SUSD2, SCT, LMNB1, IGFL2, CYP1B1, NTM, ANK3, TSPAN2, SLC1A3, STMN2, CDC42EP3, LRP1B, CLTCL1, IL34, RET, TUBA1B, ENPEP, PTGES, STRA6, GPR153, MKNK2, COXFA4L3, HSPB8, REG1B, UBC, CSF1, RPL17, TSC22D2, RNF122, ICA1L, RUNX2, KIF26B, TTYH1, H1-2, HOPX, RRM2, GADD45G, MT1M, OSGEPL1, CORO1A, FLNA, RPS16, IGFBP5, MS4A6A, KIF14, NFKBIA, CKS2, RARRES1, SCARA5, NFIX, EPHA3, CMYA5, JUND, CST7, NCALD, ELF3, NUAK1, FREM1, CSTA, CD74, CRISPLD1, CMKLR1, TSPAN8, C11orf96, UAP1, ADGRA2, ENO2, NME2, KLK11, FMO2, IGSF10, ZNF699, BHLHE40, CLSPN, USP53, EFEMP1, ABCA8, BMP3, DLL1, TPPP3, ADAMTS1, ACTB, SLC4A4, CEBPD, SNRPN, GPRC5A, TUBB2A, DNAJC18, NR2F2, EDNRB, C1QTNF3, FEN1, COXFA4L2, HOXC8, LAMC2, CCL11, IGFBP7, TMEM176A, HAS2, CAB39L, SRGN, SCRG1, CPB1, IL18, TMT1A, HMGA1, THBS2, CLMN, TSC22D3, CALD1, FCN1, FBXO32, DDX17, GPBAR1, A2M, FGF7, KCNN3, SDC3, ULK2, LY6H, ZFAND2A, MYADM, C16orf89, AMBP, GIMAP4, GPX3, MIDN, TGM2, DMXL2, FAT4, ULBP2, B4GALT1, CLU, PHLDB1, PSCA, PLN, STEAP4, TMEM158, KIAA1217, PCOLCE2, SLC4A7, ARHGDIB, TNFAIP6, DHRS3, PLTP, TM4SF1, HSPA5, INMT, C5orf46, PTGIR, HMGA2, GSTM5, HMMR, SELL, REG4, AHI1, TRDMT1, BLTP1, VWF, ZNF45, CDA, MMP2, INHBA, FMO1, NR2F1, LIFR, LRRFIP1, PLPP3, SDC4, FGF2, FBLN5, THY1, MAT2B, IQGAP3, SERPINF1, DIO2, MIA, SEZ6L2, DUSP1, PPP1R3C, AK6, KIF20B, BOD1L1, COL17A1, NSUN4, SMC4, C2, P3H1, MIF, ZCCHC24, LONRF2, ABI3BP, SLIT3, CLEC14A, MARCKS, MMP1, TIMP3, CTSK, JUN, DCBLD1, STMN1, IFITM10, NNMT, CA4, FNDC1, SOD2, SPSB1, SOX6, FAM43A, ZEB1, COTL1, ADCY1, TNFSF13B, KRT17, CELA2A, KIAA0040, ENG, CELA2B, POSTN, PTAR1, ID2, SPARC, MATN3, RAMP1, PLEKHH2, MCL1, FOSL2, OXTR, SLC16A3, CADM1, IER3IP1, SOX4, TIAM1, ALB, CFH, CKAP2L, MEF2D, CCDC102B, PLPP4, ALKAL2, CREB5, ZFP36L1, UBE2S, C7, FIGN, CXCL8, GFPT2, VGLL3, LXN, LAMC3, CD9, KCNE4, CTSS, PTPA, HEY1, CD248, PLAU, GTF2E2, PGF, COL10A1, STAT2, SEZ6L, SLC25A37, PDLIM3, CD93, ENPP2, DERL3, TCEAL2, H2AZ1, COL4A2, LMCD1, WDR74, HBB, TROAP, FSTL3, TBC1D2B, CDH23, COL12A1, C1QTNF4, VEGFB, FSTL1, PTGDS, ARID5B, WNT5B, KLK4, HAPLN1, CXCL3, TACSTD2, SYNPO2, STEAP1, SCFD2, PHLDA2, RPS4Y1, OGFRL1, CDKN3, DIO3, FBXO7, NFIB, CTSD, CDON, DUSP6, FRMD4A, NES, PHGR1, AMY2B, SLIT2, SCUBE3, ADAMTSL2, PLEKHG1, GREM1, AURKA, EEF1G, CD320, COL4A1, MMP13, HEYL, ITGA5, COL4A4, PARP14, EGR1, COL6A2, THBD, LRRC75A, COL5A1, CLDN14, PLEKHG4B, TOMM5, ZBED8L, MND1, UBD, OGN, PCDH7, IGFBP6, C1orf116, GUCY1A2, MGST1, CXCL5, PSMA6, PRR11, MXRA5, SUGCT, CFTR, WTAP, MOXD1, SARAF, PIK3R1, TOP2A, SORL1, RGN, P2RX7, EGFLAM, IGF2BP2, ANKH, DGKI, ANKRD36C, TNFRSF12A, CKB, BDKRB1, TAC1, MMP11, NFIA, C1R, PTGFR, ADTRP, PREX2, FAM174C, NBL1, CTSB, HOMER2, RASL11A, LOX, ADAMTSL3, DCLK1, MAP1B, LTBP4, BEX1, INO80C, ICE1, SYCN, OMD, CYB5D2, LTBP1, SFRP1, ITGB4, SACK1D, TMEM176B, CITED4, CCDC3, CRLF1, ZNF410, RSPO3, CPVL, CA11, BOC, MAFF, PKP2, ZNF585A, GBP4, OSR2, CYP4B1, PLVAP, DICER1, RCAN1, SFRP4, ITIH5, MTFR1, ZFP36, GOSR2, SGK1, TUBB4B, NEGR1, TSPAN33, SEMA4A, TNNC1, KRT81, TLE5, RUVBL2, CACNA2D3, PTTG1, ORC6, SNAI1, FN1, MTHFR, EZR, ISG15, GPM6B, ATP1B1, LUC7L2, SERPINA4, AGTR1, APOC1, ENTHD1, AEBP1, OLFML3, MAT2A, MX2, SEPTIN7, DKK1, IKZF2, DAAM1, HES6, CD52, ITGBL1, CCL26, CHRDL2, C19orf33, SORBS2, GLIS2, CSRP1, FABP1, ZFP36L2, TK1, MRPS6, UGDH, SDC1, THBS4, CLEC3B, CARD19, IL1R1, CCDC80, TLE4, HSPB1, DCN, SLC2A1, PRPF4, CSRP2, COL7A1, MYOC, CTSL, ALDH1A3, TAGLN, MS4A1, RANGAP1, RNASEK, SERPINA1, ADGRL3, TIMP1, DEFB1, COLEC12, PKDCC, CHRDL1, SLC25A18, SOX18, PUM3, AREG, MYO19, SDR16C5, JCHAIN, FHL1, TIPARP, CILP, CENPF, GPNMB, IRAG1, GP2, CFAP251, IGFBP3, SCTR, PAG1, PPP1R12B, RACGAP1, DES, ITM2A, PRRG4, TMEM59L, FXYD5, CYFIP2, LRRC17, MT3, ATP5F1C, CENPN, PRG4, UQCR11, TNS1, ECEL1, TNFSF14, CEBPB, SMOC2, INSR, ACE2, SMG1, MAD2L1, KDM6B, EPYC, ANTXR1, CCN2, DMAC2, CA9, FZD1, LIPG, SLITRK5, PGM5, AFAP1L2, PRC1, TSPAN11, OLFM4, PSAT1, FMNL1, CYP3A5, PMAIP1, COL8A1, EGFL6, LEFTY1, CCL13, PCDH18, TSPYL2, CD37, ENO1, CDO1, GZMB, CDCP1, FAM133B, ADGRF5, ANXA3, NEXN, LAMB3, LAMA2, SNCG, CD44, CHD1, CCDC91, GSE1, ASPN, NRG1, SGCA, FGL2, AGTR2, ALPK2, RARRES2, DPT, CSRNP1, RNF112, ADAM22, MYH9, PGGHG, MMP19, KLHL21, CAPN6, PRMT9, KCTD12, EREG, CCN1, KLRB1, IL33R, IRX3, XAF1, TNXB, KLF4, STXBP6, PTPRCAP, LSP1, HMGB3, NCAPG, P3H3, ANXA4, SLC12A8, CD55, PDGFD, ENTPD1, SULT1C2, EDIL3, WNT5A, SLC14A1, UPP1, MT1G, LIF, PDGFRL, GALNT1, ATF3, TPD52L1, PLCG2, UBE2T, EMCN, ADRA2C, FCGR2A, MXD3, ADCY7, DOCK9, CDC42EP4, MRPL57, HSPE1, SRPX, JUNB, KLHL29, CST1, CFD, CEBPZOS, NCOR2, SAMHD1, USP36, RPL36A, CX3CL1, MCAM, LOXL2, SYT8, WEE1, NRXN2, KLK1, CFHR1, MYL9, ADAMTS9, PLK1, CCNB2, IL11, VMP1, MRC2, MDM4, MYC, SMS, LCN2, COMP, PTK7, PFKFB3, PTGS1, TGFB3, FTH1, STEAP2, PCDHB4, EBF1, TFF2, RSRP1, CBLN4, FILIP1, HIF3A, TRIB3, KRT19, ANPEP, ACP5, DTX1, CFB, FAM162B, TBX2, ADAMTS4, JAG1, DDIT4, OBSCN, EBF2, OLFML2A, RASGEF1B, NPPC, TFF3, MESD, GAPDH, CXCL2, HAS1, MSX1, LBH, CPT1A, IGFL3, PSMA2, PLPP2, KRT8, TFRC, SCG5, NFATC2, IFIT1, SPTBN1, WFDC1, REG3A, EGLN3, CD81, EIF4A3, PCSK7, PDGFRB, TCN1, RBMS3, ERO1A, CD36, ITGA11, CLEC2B, ASPM, FCER1G, PTN, CLDN11, SEPTIN11, PNRC1, FBXW7, GSN, CXCL13, ATP6V0A1, INSIG1, CALB2, EPCAM, SPOCD1, SCN7A, ID4, CDCA3, MMP9, FANCI, ADGRE5, GIMAP6, PLCXD3, RGS3, HMOX1, SYTL2, CRYAB, CRISPLD2, S100A4, SFRP2, F13A1, RNF44, CUL9, SLF2, DENND11, UBN2, MT1E, FMO3, ADIRF, FABP4, MT1X, ANXA1, IL7R, MFAP5, CCNB1, CEP55, FAM167A, BIRC3, RASD1, CBLB, RAMP3, PXDN, IRF1, NINJ1, PROCR, MEST, ATF5, HES1, PDE4B, REL, MMP7, SAMD5, CRAMP1, ACSS1, CYTL1, DLGAP5, ANGPTL7, ADAMTS15, ZNF90, FXYD2, NID1, PGAP1, THAP2, RIN2, CAV1, MXRA8, DDIT3, RAI14, ACKR4, CITED2, MRPS24, TNFSF11, F2RL2, TAMALIN, ACTA2, NREP, CDK1, HOMER1, TENM1, SEMA3C, FXYD1, SRSF8, ABCA6, FOSB, GADD45A, C3, GDF15, ANGPTL1, SGIP1, FDCSP, ADAM33, FBLN2, ANGPT2, GFRA1, FAT1, SLC38A2, CCN5, FLRT2, H4C3, TGFBI, PMEPA1, INO80D, VCAN, SALL4, MCRIP1, STARD4, CCN4, RUNX1T1, SIRT1, KLK6, PI16, EDNRA, IGLL5, KMT5A, CST6, ZDBF2, PRSS12, COL3A1, PYGM, TMEM204, PLXDC1, RAD51AP1, SELENOF, CFAP20, MGP, ADAM12, AP1AR, COCH, CH25H, CCL2, REG1A, SLC29A1, SPP1, GMNN, RBP1, SDC2, CCL19, FKBP5, RTL8A, KCNN4, FOXO3, ANGPTL4, ENPP1, SLCO2B1, S100A2, KLF9, SPINT2, ANKRD11, ECRG4, TGFBR3, TNC, SLC6A6, GPC3, IGFBP4, ESCO2, TSHZ2, MUC6, RBP5, KRT18, CELA3B, CRIM1, IQGAP2, NQO1, VIT, CENPK, CPA2, LDHA, SERPINE2, NAMPT, CACNA1D, ITSN1, POC1A, CTSH, PCDH9, SF3B6, CD34, PDZK1IP1, CADM3, AMIGO2, RASL11B, ELN, PBK, TCF21, MAMDC2, LENG8, PLK2, EMP3, KRT16, COX4I2, DDAH1, PAMR1, TM4SF4, SLC25A44, MTLN, PLA2G2A, CCNL1, CCL21, LSM8, CLDN10, NR4A1, PLA2G1B, LCNL1, FAIM2, LUM, TRIB1, BST2, MAP2, PTGER3, G0S2, MSRA, KIF20A, ATP5MK, ABCC9, CHST15, ECE1, ARL4C, SVEP1, CCL5, C12orf75, TENT5A, H1-1, CNPY2, KCNJ8, KNL1, NTS, COL6A1, PKM, ARC, C1orf56, TMEM132C, MEDAG, SLC6A9, CD24, SLPI, CCDC71L, ANKS1B, CYGB, HSD11B1, CTSC, JPH2, TSC22D1, CFAP97, CADPS, SPHK1, DDX21, NR4A3, FOXS1, ARHGAP11A, ABCA10, ICAM1, CDKN1C, FZD7, SOX11, PTHLH, NDRG2, NEDD4, S1PR3, PNCK, SERPINH1, IL32, C1QTNF7, AJUBA, MIPOL1, WNT2, BIRC5, CCND1, SNU13, NTRK2, CDH13, THBS1, HERPUD1, CLSTN2, RHOB, GGT5, TFPI, DUSP5, ID1, TYMS, NDUFB8, ADCYAP1R1, CTNNAL1, SLC3A2, PDK4, COL6A6, OCIAD2, ARL4A, NDUFAF8, CST3, RERGL, ANKRD36, KLF2, CLDN5, RND3, RBP7, COL14A1, HSPG2, APLNR, PRSS3, FAH, CEMIP, CDC20, GEM, AKR1C1, CDKN2A, MIS18BP1, SPRY4, NDUFA7, PTCH1, BIN3, OSR1, MFAP4, BMP4, LMNA, GET3, CXCR4, AMT, CREM, PPP1R15A, FXR1, SOCS3, MME, CKAP2, ALDH2, EGR3, EVI2A, IFI27, CTRB2, RPS6KA3, ABLIM1, TNFRSF21, PRX, CTNNBL1, PRDM1, TPI1, CLIC3, CYP26A1, FBN1, NR4A2, UGP2, SUSD6, KRT7, USP2, TUBB3, ATG101, CAVIN2, AHNAK2, HSPB6, BASP1, RAPGEF5, F3, NFATC1, UBE2C, SERPINA5, TAPT1, ITPRIPL2, PAPPA, ZSWIM4, ROCK2, PDGFA, TPM1, PLPP5, CDC42SE1, PCLAF, CTRB1, CXCL14, AKAP12, CYB5D1

Column: ADVS-12-2415196-s003.xlsx-primer-primer
Genes (26): TAGLN, ACSL4, FOXS1, HOPX, CST2, IL6, MMP11, PDGFRA, ACTA2, COL1A1, CCL13, JUN, FOSB, SLC7A11, FOS, COL1A2, VIM, ANO1, S100A4, CCL2, CXCL12, CXCL2, ITGA1, MYL9, FAP, NR4A1
